Paper: PMC11904047
Gene lists read by software from the paper's tables and supplementary files (Rummagene). Names were converted to human gene symbols, whatever the organism studied; row order is not kept.

Column: 12672_2024_Article_1733.nxml-Table_1-Gene
Genes (52): ACSL4, AIFM2, AKR1C3, ALOX15B, ANGPTL7, ATP6V1G2, AURKA, BID, CAPG, CDKN2A, CEBPG, DDIT3, DDIT4, DUOX1, DUSP1, FANCD2, G6PD, GDF15, GPX2, HBA1, HELLS, HRAS, HSPA5, IL6, MIOX, MT1G, MYB, NOX1, NQO1, NRAS, PGD, PLIN4, PTGS2, RGS4, RPL8, RRM2, SCD, SLC1A4, SLC1A5, SLC2A6, SLC3A2, SLC7A11, SQSTM1, STMN1, TFRC, TP53, TRIB3, TXNIP, TXNRD1, VEGFA, ZFP36, ZFP69B
